Source: Rummagene, which extracts columns of genes from supplementary tables. Genes are given as human symbols even where the study used another organism, and not in the table's order.

Genes (6): EIF5A2 PLAG1 RET SLC1A2 TMEM25 ZDHHC8
Column: jcmm0019-1197-sd6.doc-0-Related_Gene
Caption: has-U6 which act as a normalized control. All the primer sequences are shown in **Table S1**

Paper: PMC4459835
